Gene lists read by software from the paper's tables and supplementary files (Rummagene). Names were converted to human gene symbols, whatever the organism studied; row order is not kept.

Genes (5): CACNA2D3 CD33 CELF1 FBXL7 FERMT2
Column: acn30002-0810-sd1.docx-1-GENE
Caption: Manhattan Study (NOMAS study13). Full description of the data sets is provided in the **Data S1**

Paper: PMC4554442
